Source: Rummagene, which extracts columns of genes from supplementary tables. Genes are given as human symbols even where the study used another organism, and not in the table's order.

Genes (175): CDH4 HSP90AA1 POMGNT1 CPE FN1 APOA1 CTSD SPARC PAM CDH6 ENPP2 HOXD4 PCDH17 NUCB2 A2M CADM1 QSOX1 BCAN COL1A2 APLP2 YWHAE PRDX1 CP LCP1 CHL1 ENO2 MYOC PKM CACNA2D2 VWF YWHAZ PLG MYH6 OLFML2A AGRN PTPRG GPI ANPEP ADGRL3 FSTL5 SEZ6 APP PCDHGC3 SPON1 ALB BCHE SERPIND1 EFEMP1 GAPDH PCDH9 C6 CNTN4 CTSE CNTN2 OLFML3 FGB THY1 MINPP1 GPC1 OPCML OLFM1 NPTXR LCAT F10 CHGA MDGA2 C1S NPEPPS PLOD1 NELL2 MLEC CNTFR GOT1 C4A PPIA SCG3 NRXN1 C3 LSAMP MAN1B1 NME2 DKK3 NEO1 PLXDC2 GALNT1 FAM3C MMP2 MDH1 H2AZ1 CNTN1 CDH11 MCFD2 NTM CLSTN3 CACNA2D1 NPTX1 FGG SCG2 CLSTN1 PTPRF LRP1 CA2 EPHA4 NEGR1 LDHA PTPRS GPX3 NRCAM GNS CTBS CLEC3B MB CLU CADM2 MAN2B2 SERPINC1 PGAM1 ITIH3 SERPINF1 CACHD1 FGFR2 PLXNB2 NUTF2 C5 NRP1 APOA4 HSPA2 SEMA6D TFRC IL1RAP RPS27A ITIH2 CDH2 PSAP NCAM2 UGP2 NRXN3 ENO1 A2ML1 DAG1 GDI1 TPI1 PRNP ACTC1 TF ATRN PVALB VTN COL1A1 CFI IGFALS IGFBP7 NPTX2 PTPRN2 TTR CAMK2A HSPA8 CACNA2D3 GSN FTH1 FAM20C MAN1A1 C8B TNC GGH HBB LRRC4B LDHB OGN CTSB TIMP2 NLGN4X APOB SOD3 RELN
Column: 41598_2021_84274_MOESM2_ESM.xlsx-GG_x_MU-Unnamed_30

Genes (165): GDI1 NELL2 EHBP1 ALCAM IGFBP7 VIM IGLL1 GPX3 NRXN1 PLXNB2 FAM20C HSPA2 SOD3 ALB SPARC PLOD1 SERPINF1 MAN1A1 LCP1 PRDX1 COL1A2 CLSTN1 CAMK2A A2M LDHA CACHD1 MAN2B2 A2ML1 LCAT MINPP1 PTPRF NPTXR CLSTN3 HECTD4 PCDH17 ZMPSTE24 LUM FBLN1 HES5 VEGFD OPCML PVALB CDH11 FSTL5 LMAN2L CACNA2D2 LSAMP GSN CNTN3 SPON1 RELN TGFBI UGP2 C5 GOLGB1 FGG PAM CLEC3B OLFM1 C4A EPHA4 ENO2 LRP1 MATN3 ENPP2 MYOC NFASC LDHB MDGA2 TF TPI1 NRXN3 APOA1 MMP2 SLITRK3 CNTN2 GLB1 OGN NLGN4X EFEMP1 POMGNT1 MB PTPRS OBSCN NEO1 DKK3 SEZ6 SERPIND1 DAG1 NCAM2 PPIA PKM CHL1 CRP TFRC FN1 CPE PLXNB1 PGAM1 FAM3C GPC1 IGFALS VPS13D NCAM1 MDH1 SEZ6L FGFR2 SCG3 ITIH2 PLXDC2 CTSE YWHAZ SERPINC1 CA2 ARHGDIA SEMA6D APLP2 MAN1B1 CTSA FTH1 NUCB2 CDH13 UBB GALNT2 CACNA2D1 NME2 VTN ATRN GAPDH NEGR1 MCFD2 ENO1 NUTF2 TMSB4X PEBP1 ITIH3 APOB NRCAM CDH6 PTGDS CHGA NPTX2 HSPA8 NTM SPRING1 ATP1A1 COL5A1 YWHAE CNTFR FGB CDH2 PTPRG HSP90AA1 SCG2 CALR SOD2 HOXD4 GALNT1 CNTN1 TNC CP HBB CNTN4 APP PLG
Column: 41598_2021_84274_MOESM2_ESM.xlsx-GG_x_TG-Unnamed_31

Genes (312): CCT8 AK2 PEBP1 PAFAH1B1 HAGH ATP6V1G1 PTMA SLC1A2 SLC12A5 DNAJA2 CMPK1 HNRNPA1 HSP90AB1 SYT1 TBCD PSMA3 C1QBP GGPS1 PPP3CA HMBS MTURN TFRC FSCN1 PPP1CA FAT4 ALB ME1 ADGRL3 ACTN1 CDH2 ENO2 COPS3 ELOC SOD2 PCSK2 ACADL UBE2N APP GPM6A BCHE CACHD1 FKBP1A PSMA5 EEF2 FAM3C ST13 GAPDH NPTX1 SCRN1 XPO7 CLTC RDX ATP6V1A TPI1 HSD17B4 HNRNPA2B1 TGFBI OLA1 CCT7 PPP1R7 SCG2 BASP1 FKBP4 RAN HEPH NRCAM PPM1A NEDD8 TALDO1 AMPH NSFL1C TUBB PSMA7 YWHAH GATD3 LUM PKM PGM2 ERP29 ADK MDH1 YWHAE VIM RPL15 MYL11 PACSIN2 PYGB FBLN1 CACNA2D2 EPHA4 NPTN GNAO1 CS OTUB1 YWHAZ APOA4 CA2 EEF1A1 CALB1 CAMK2B ITPRID2 CKM ESD IDH1 BLVRA EXTL2 ADSS1 BCAN LRP1 RELN CDH7 DSTN ALDH9A1 ARPC4 KCTD12 HSP90AA1 SERPINF1 DLST PSMA4 LCP1 C4A NFASC PTPRG TUBB6 AGT ENO1 MAP4 UBE2L3 PCP4 MINPP1 EFEMP1 RAB3A HSPA8 CNDP2 HNRNPH3 ITIH2 PGK1 ANXA5 PPA1 GLUD1 DPYSL3 ACAT1 SRSF1 LSAMP FABP4 MMP2 PLG P4HB PURA SKP1 EZR APOB PDHA1 PDHB GSN HNRNPA3 ACP1 SEZ6 LARS1 GOT1 LDHA NRXN3 CNTFR ARPC5 PCMT1 IDH2 QSOX1 LDHB AKR1A1 ATP1B1 CACNA2D3 YWHAQ NPTXR CENPF JUP C3 GAP43 PEPD HSPH1 ITIH3 BCAT1 AHCY SERPINI1 ALDOB KPNB1 VDAC2 FABP7 DDB1 AK1 FN1 PTPRS PGM1 CPE PFKP CBR1 SGTA HNRNPAB PSMB1 ACTA1 MBP SEZ6L CTSB CALR3 RPS27A CTBS NEO1 SET GOT2 FASN SCG3 CP GPLD1 CDH6 NRXN1 PTGDS GDI2 CACNA2D1 TNC CPQ ACTN4 TTR SERPINC1 SOD3 HNRNPH2 ETFA RPS8 MEP1A TPT1 SERPIND1 PENK ATP6AP2 NLGN4X DDX39B GLRX3 CPS1 CTSD CADM1 NPEPL1 CHGA BHMT CCT5 C5 THY1 HSPA5 SERPINF2 AARS1 SNAP25 GPI FBXO2 HSPA4L RPL3 IVD USP5 GNB1 NPM1 SSB TMSB4X PTGES3 HSPE1 ITM2A PREP RBP4 APOA1 NTM NTRK2 RPL11 APLP2 SORD C1S ARHGDIA ACLY TUBB4B MB VPS29 SLC25A3 PLXDC2 PLP1 A2M AKR1D1 OPCML XPNPEP1 NACA IDH3A RAB1A STIP1 NEFM CSDE1 PSMA2 GLB1 DNAJC5B DDAH1 GGACT CADM3 MIF SELENBP1 VAMP2 MYH7B ATP5F1B HDHD2 ACAA2 HK1 TF VTN PRDX6 HSPA1A CALR NME2 PSMA1 PAFAH1B2 CLSTN1 FBP1 CNTN1
Column: 41598_2021_84274_MOESM2_ESM.xlsx-MU_x_GG-Unnamed_27

Genes (534): CAMK2D S100B PRG4 APOH GDI2 HSPA8 SET HMBS FRRS1L HINT1 GLUL CDH2 CHGA ANK1 ANP32B XPNPEP1 PGD ACTN1 TNR DSP CCT3 ARHGDIB NTM ENPP6 PLXDC2 PAFAH1B1 HSPH1 PPP2CA CLIC4 TKT GSN BCHE TBCA PCSK1 CSDE1 DKK3 CCT4 TUBB6 HBB DNPEP SRSF1 CA2 CPN1 ATP5PD TXNRD3 OASL AHSG PDIA3 HSPD1 NPEPL1 PTGES3 PLA2G4C CADM1 PFKL XPNPEP2 YWHAZ ST13 CZIB HSPB1 NID1 RAB3A CACNA2D1 SCG2 PPP3CA ITIH2 TCP1 FKBP1A HSPA1A NACA SLC1A2 ALDH1A1 PGLYRP2 GCLC TWF1 PVALB LDHA NUDT2 C1QC ALDH2 PGM1 NECTIN1 SOD2 EPHA4 PGM2 F10 ACO1 DNAJA4 CDH5 CST3 HSD17B4 BASP1 EFEMP1 ACBD7 ALAD PTPRZ1 ANXA6 VCAM1 BPNT2 EEF2 SLC24A1 EPB41 YWHAH SOD3 PREP PTS ADIPOQ FGG UBE2L3 GRHPR GOT2 FKBP4 TPT1 HAGH TALDO1 GSTO1 NPTX2 GLOD4 HSPA9 TCN2 BCAN VIM MDH2 USP5 MAT2B COCH JCHAIN PSMB3 RCN1 BLMH ACAA2 AKR7A2 PKM IDH3A ACAT2 CDH1 HNRNPH2 PGK1 CP OMG HDAC8 CDH6 HSPA4 YWHAE CCT7 CDH7 CAT BSG REV3L PEPD ASPA LRRC15 RAP1A PAM A2ML1 SERPINF2 SH3BGRL MCAM C7 EZR GAP43 YWHAG HEG1 CALR3 AGT PENK A2M PTPRS UCHL3 CBR1 SEZ6 EPB41L3 PPM1A SCG5 CHL1 CD109 PSAT1 C1QBP TPM3 VPS35 CPB2 NUTF2 HRG HSP90B1 FABP7 CLTC CTBS F2 CCT5 CDH17 BCAT1 NRXN1 MAP4 CDH13 XPO7 FABP1 GATD3 FGB PCMT1 DNASE2B PDXK TNC MRPS16 ENO1 GKN1 MEP1A BTD GOLM1 ENOPH1 SKP1 PLG COMP ADA EXTL2 LDHB GPI CADM2 SH3BGRL3 HSPA4L PSMF1 CALB1 TMSB4X PCSK2 RBBP4 COL3A1 GLRX3 ACP1 ALCAM SERPINB1 ECH1 RHOA FN1 CNTFR KNG1 HNRNPH3 COLEC12 TGFBI CMBL CLEC3B IDH2 CALB2 PDHB PPP1CC S100A9 RTN1 ATP1A1 SSB ACADS ELOC DNAJA2 CKB CCT6A NID2 FSCN1 CPQ MDH1 NCAM1 RTN4RL1 PPA1 FGA ADGRL3 KPNB1 CACHD1 PRDX3 CLIC2 RAB7A RAN MBP PSMA2 CLSTN1 PCP4 EEF1A1 GM2A SERPINC1 QDPR IGFALS LSM3 RBP4 APOA4 CFH WDR1 AMBP CPS1 HNRNPA2B1 ADK CNP HP RPL6 AK1 LY86 GOT1 MTAP PTPRN2 AGO2 ACO2 ARF1 UROD FDPS WBP4 ANXA5 NTRK3 NHLRC2 PIGR PDHA1 TTR FTH1 MB OPCML PSMA1 CREG1 SEZ6L PEBP1 ITM2A SGTA CLU ACTA1 GDA FSTL1 LMAN2 LGALS1 CSF1R CTSA NEO1 GAPDH ARMH4 AARS1 C4A NPTXR RELN SCRN1 MAP1B ACP2 PSMD1 VAMP2 ARF5 GANC PSMA3 PLXNB2 SLC25A6 PCBD1 PYGB ITIH3 GNB1 C1QB ARSA ATP1B1 FABP5 PIGS BHMT CAMK2A FGFR1 LCAT ENO2 TUBB1 C9 ACTN4 SMS HNRNPAB TPI1 PTPA ACAT1 VTN DPYSL2 CPPED1 FBLN1 SERPINI1 PGAM1 GPLD1 NFASC IVD MIF FABP4 GPX1 RPL15 SCG3 RPL37A DLST ADSS1 TXNDC17 PSMB2 CACNA2D2 PPP1R7 MINPP1 QSOX1 SLC25A3 PNOC GLUD1 NSFL1C PSMA4 FAM3C LUM MAN2B2 CSTB HSP90AA1 BLVRB DPYSL3 GPR37L1 DDAH1 CNTN2 CFL2 PPIA CMPK1 PAFAH1B2 SEMA7A BLVRA RTN4 PRDX6 FASN APP CACNA2D3 C3 HYAL1 UCHL1 PTGDS ACLY C5 LRP1 ARHGDIA LAMP1 IGLL1 F13A1 AP2A2 SPTAN1 HEPH HPS5 LCP1 ANXA2 CCT8 RGN CTSD NICOL1 CNTN1 NDRG1 MIA3 UBA7 F9 APOD SLC3A2 NELL2 APOC3 APLP2 HSPE1 ALB ARPP19 YWHAQ TFRC GPX3 SST AK2 LANCL1 PSMA7 NRCAM PTPRG ARPC4 RDX ADH5 HNRNPA3 CHGB PPID CTSH SLC12A5 PSMB5 MPI ALDH9A1 YWHAB SPARC GLB1 DSTN VNN1 H1-0 RPS27A NRXN3 C6 PRNP NPEPPS OGN GNS JUP TUBB4B NEGR1 SCRN3 CDH4 ACADL TYRO3 IDH1 TUBA8 NCAM2 BST1 ASS1 GNAI1 VWF SERPIND1 NRK HSPA5 HSP90AB1 ESD CAPZA1 C1S EIF4A2 CBS EEF1A2 TUBB CA3 LSAMP AOAH SELENOP THY1 TF ATP6V1A FBXO2 HDHD2 APOB CPE HEBP2 PFKP MCFD2 CNDP2 VAT1L VCAN GLO1 CARD9 PSMA6 GC CTSB NEFM SERPINF1 ENPP2 CETP SPTBN1 RPSA ERP29 MPZL1 PROS1 AHCY PRDX1
Column: 41598_2021_84274_MOESM2_ESM.xlsx-MU_x_MU-Unnamed_27

Genes (323): MYL6 APLP2 CAMK2G ADK FN1 SMS VAMP2 GATD3 DCTN1 HSP90B1 CCT3 GNAO1 IDH1 TWF1 TPT1 PSMA3 APOA1 ACTN1 DKK3 ACAA2 GDI2 SRSF1 PSMB1 CCT4 PTPRZ1 SCG3 PCP4 ALB CNTN2 CADM2 EPHA4 CCT8 HSPA9 CNDP2 NCAM1 LDHA FGB IDH3A LIG4 PROS1 CALR SET SLC24A1 PPP1R7 UCHL3 GLUL FBXO2 CAMK2A SNAP25 CPQ PTPRG FABP7 FABP4 YWHAQ CPPED1 PSMA5 PTMA LRRC15 APP HSP90AB1 UBE2L3 NPEPL1 PSMA6 PAFAH1B2 CP TTN CCT5 MRPS16 SERPINF2 RPL37A DLST CALB1 NPTX2 PSAP STXBP1 SPTBN1 GLUD1 PCBD1 PKM HNRNPAB NEGR1 EEF1A2 A2ML1 ANXA5 BHMT NPTXR ANXA6 NEO1 NTM NPEPPS HSPB1 AMBP ENPP6 RBP4 HDGFL3 CMPK1 UCHL1 RTN4RL1 SGTA ADSS1 ACTG1 GAPDH SERPINF1 TUBB1 MIF MINPP1 QSOX1 GCLC C5 MARCKS BLMH FKBP1A HSPD1 ENPP2 ACADL PRDX1 HMBS ACAT2 FABP3 EIF4A2 CLSTN1 ACADS GPI HSPA8 SLC1A2 PGM2 FBLN1 ITIH2 FSCN1 YWHAE GSN YWHAZ SST SOD3 NUTF2 PSMA7 CHGA PENK NSFL1C CNTN1 HAGH YWHAG RPSA HDHD2 KPNB1 RELN PURA LMAN2 AARS1 C4A MEP1A PRNP PSMB5 SORD TMSB4X CPS1 RAB7A ACO2 HNRNPH2 SEZ6L CACNA2D2 YWHAB ENOPH1 GPLD1 ST13 SPTAN1 HSPA5 ANXA2 ATP1A1 PGD ADGRL3 HSPA4L MBP ENO1 CCT2 DSP THY1 ATP6V1A EPB41L3 UROD GLO1 PDIA3 CNTFR LSAMP FKBP4 ACO1 CAT HEPH CLTC CPE CELSR1 TPI1 APOH ESD VIM PGAM1 HNRNPA2B1 PPIA ELOC NELL2 ALDH9A1 FABP1 EPB41 HSP90AA1 S100B KCTD12 PVALB HSPA4 ARHGDIA IVD VAT1L PCSK2 AHCY TFRC LUM SLC25A6 LCP1 LRP1 HSPA1A NRXN3 CDH2 ARPC4 SERPIND1 RHOV NPM1 FAM3C ADD1 PRDX6 RAB1A MPZL1 RAN ACAT1 DSTN TGFBI EEF1A1 HNRNPH3 ATP6AP2 FTH1 NRXN1 C9 PREP EIF3M CACNA2D1 UBE2N XPNPEP2 TCP1 PFKL WDR1 ISOC1 EFEMP1 PYGB PEBP1 NEFM DPYSL2 GGPS1 MDH1 SYT1 ANP32E ENO2 ALDH2 OPCML GPX3 SKP1 PDHB JUP PLXDC2 TALDO1 CFL2 SCRN1 DDB1 LCAT A2M PSMA2 SERPINI1 APOB NACA TKT PSMA4 PPP1CA PGM1 GOT1 BLVRA VTN CDH6 GNB1 EEF2 RDX SPARC ARF1 XPNPEP1 ARF5 MDH2 YWHAH CDH7 NAP1L1 RPS3 MB USP5 GOT2 CLIC2 CBR1 DPYSL3 PTPRS UGP2 NRCAM AGT P4HB CCT6A PGK1 PDHA1 ITIH3 TF CA2 ACLY ACTC1 PLXNB2 YBX1 PLG TUBB4B LDHB PTGES3 NFASC HSPE1
Column: 41598_2021_84274_MOESM2_ESM.xlsx-MU_x_TG-Unnamed_27

Genes (281): NEGR1 AMBP NTRK2 GLO1 PLOD1 CDH7 FABP7 HEPH YWHAZ WDR1 NRN1 NEO1 CTSA CDH2 FGA EPHA4 PGM1 GLB1 RBP4 PFN1 COMP CALM2 SCAPER PRDX3 SERPINA10 CLSTN1 SH3BGRL DSTN PSMA7 PYGB HEXB PLG CPPED1 SCRN1 KAZALD1 TFR2 SET FUCA1 VIM NFASC MTAP TPI1 ARHGDIA CRTAC1 FBXO2 P4HB DDAH1 CHL1 DPP6 BCAT1 LDHA FN1 ANPEP APOB FH BHMT DPYSL2 EXTL2 PEPD CA2 NCAM1 CADM3 CS FAM3C TGFBI ALAD PARK7 CTSB SERPINI1 MDH1 CFI SPARC YWHAH C3 NLGN1 PLXDC2 COL5A1 F2 CDH11 SEMA6D EFNB2 HSPA8 AK1 BTD NTRK3 CTBS GPI PSAT1 YWHAQ VTN DBI FGFR1 C1QBP NME2 AGRN ADGRL3 LDHB CDH10 PGAM1 CHGA HSPB1 SORT1 CACNA2D1 NRXN1 ALDOB CNTFR APLP2 ATIC THY1 FTH1 NPTX2 NCAM2 SCG3 CLEC3B PDXK CKB PSMA1 SKP1 CNTN1 RDX MSTN DAG1 TMSB4X HAGH ITIH3 LSAMP YWHAB TCP1 SEZ6L HSPA4L GPX3 HSP90AA1 PSMB1 TUBB4B MDH2 ABAT CAMK2B PRDX1 MIF PTGDS FAM20C AHCY CACNA2D3 GAP43 SERPINF1 IDH1 CPB2 CP YWHAG TF ME1 ATP5F1B DSP LRRN1 BCHE GAPDH PROS1 PCDHGC3 TTR ACAA2 FSCN1 CNTN3 ALB GDI2 GOT1 SCG2 C1S HSPA1A APP IGFBP7 CPE MMP2 HSPA5 PKM NTM MAN1A1 SOD2 CACHD1 UCHL3 CACNA2D2 RPS27A HSP90B1 F5 NRXN3 MANBA ALDOC SPON1 HSPA4 NRCAM TUBB6 CTSD COL1A1 MYH7B PRDX6 SOD3 RELN PTPRS PSMA5 JUP YWHAE PGD APOA1 DKK3 FABP4 NUTF2 ENO2 HSP90AB1 GSN PAFAH1B2 CDH4 GLUL SEMA7A EEF1A1 ALCAM LRP1 LCAT NPTXR ALDH9A1 PAM CAMK2A GGACT BCAN CNDP2 HSPD1 PVALB SST CALR CPN1 FSTL5 GPLD1 PSMA2 NELL2 APOA4 CA10 NPEPL1 SERPINC1 SERPIND1 GDA CFL2 GLUD1 RAN PTPRG C4A BASP1 CDH6 OPCML ITIH2 CADM1 PSMA3 SLC1A2 METRNL GOT2 PEBP1 QSOX1 POMGNT1 BLMH TNR EEF2 HNRNPA2B1 EFEMP1 PCDH1 NPEPPS CCT2 CKM OGN CST3 CPS1 TNC CNTN2 PSAP ENPP2 PPIA TUBB MINPP1 C5 PLXNB2 MB ACO2 PENK CADM2 LUM
Column: 41598_2021_84274_MOESM2_ESM.xlsx-NH_x_GG-Unnamed_27

Genes (394): CTSD C1QBP GLUD1 LDHB DSTN RIDA SKP1 NPTX1 CSTB CDH7 CNDP2 TNC CETP AGRN F2 S100B NRXN3 PLXDC2 HSPE1 F9 SCPEP1 EXTL2 SPARC TALDO1 GAP43 NID1 GLB1 PGD PSMA7 NPEPL1 NID2 GPNMB TUBB1 CNTN2 NRCAM DAG1 CTSB FBXO2 SOD2 SOD3 OGN NCAM2 VCAM1 PROS1 PEBP1 TKT MYOC ME1 ENPP6 TCP1 CDH4 NEGR1 PAICS CAMK2A AKR1B1 PDXK HSP90B1 PRNP NCAM1 CPS1 COX5A SERPINA4 APOH HMBS CST3 ASS1 C4A SST MDH2 FSCN1 EEF2 APOC3 CTBS IGFALS ACAA2 METRNL FETUB NLGN1 P4HB FABP4 CDH13 BASP1 PLG SEMA6D SEZ6 CHGA CHGB TUBB4B CDH2 FSTL5 SCG2 COCH CTSA THY1 VIM ATRN ACAT1 DSC2 ALAD A2M PREP GAPDH HSPA4 PROC PIGS CNTN3 PGM1 HAGH PENK HEPH RGMA EEF1A1 BCAN BHMT APOD ADIPOQ SEZ6L CRP RBP4 FABP5 BLMH PSMA3 GPI PSMB2 CALM2 CFL2 NPEPPS GSN CKB ALDH7A1 CNTN4 VNN1 BCHE RELN FN1 YWHAB TUBB2A MTAP AK1 CPQ PGAM1 CALU NELL2 CCT2 HSPA5 APP HSP90AB1 MCFD2 PSMA4 GDI2 YWHAQ PSMA1 LRRC4C DCN CMPK1 OPCML SOD1 FSTL1 APLP2 CLEC3B HNRNPA2B1 GPX1 AGT C1QTNF3 DSP IGFBP7 PLXNB2 YWHAZ POMGNT1 PDIA3 PCSK2 MAN1A1 PVALB HINT1 DPYSL2 PTGDS ALB CA10 PSAT1 AHCY C5 SERPIND1 CAMK2G TTR DKK3 RNPEP RGN CACHD1 YWHAE GOT1 CADM1 YWHAG PTPRG SET PKM CALR3 TRNAU1AP C9 CSF1R GSTA2 HRG ARHGDIA CFH VAMP2 C3 NPTX2 EPHA4 CXADR IDH1 PCDH1 PRDX6 CLU AP2A2 NFASC HSPA4L OGDH PTPRZ1 RTN4RL1 CP PYGB HSPA8 CD109 DSG2 ACTR1A DBI ARHGDIB MSRA ENO2 ALDH2 PEPD KAZALD1 ISLR2 CHL1 FTH1 CA2 AMBP SELENOP OMG PIGR TCN2 ESD BTD CACNA2D2 MANBA SERPINI1 GPR37L1 MPST TF BPNT2 LRRN1 UCHL3 PTPRN2 NME2 GSTO1 CADM2 FGA YWHAH VTN NPC2 FGG FAM20C GM2A PRDX1 CACNA2D1 PTMA TGFBI FRRS1L NTM TMSB4X QSOX1 MB BCAT1 SCG3 CDH1 MINPP1 SH3BGRL PSME4 F10 RDX FBLN1 ACO2 PTPRS NUTF2 APOA1 GPX3 AHSG LSAMP EFEMP1 LDHA FH HEXB COL15A1 MMP17 EFNB2 GC HP RAN MMP2 GPLD1 PAM SERPINF2 COMP CNTFR HDHD2 ITIH3 LAMC1 LAMP2 GLOD4 SERPINA10 HSP90AA1 SH3BGRL3 DDAH1 FUCA1 NTNG1 NEO1 CRH VWF ENO1 TFRC RAB1A PAFAH1B2 WDR1 LY86 DPP6 ADGRL3 KNG1 ATP5F1B MBP ABAT XPNPEP2 GDA DCC FGFR1 HSPD1 JUP PSMA6 SERPINC1 CTSH NPTXR C1S CRTAC1 TPI1 NTRK3 CHST12 PPIA UCHL1 UBB C1QC ALCAM ENPP2 LUM PLXNB1 ALDH9A1 EFCAB14 SPON1 CACNA2D3 CLSTN1 NICOL1 APOB GLO1 CPE HBB FGB HSPA1A APOA4 NRN1 BST1 MDH1 FABP7 SCRN1 LCAT SEMA7A PLOD1 CDH6 MAPT CCT7 GGACT FAM3C SLITRK5 SERPINF1 NRXN1 FSTL4 CNTN1 LRP1 NECTIN1 CPPED1 C8B MIA3 COL1A1 ITIH2 GOT2 LCP1 CPN1 CDH10
Column: 41598_2021_84274_MOESM2_ESM.xlsx-NH_x_MU-Unnamed_27

Genes (251): FAM3C S100B PENK PSMA7 APOA1 YWHAG RBP4 GLOD4 ENPP2 PSMA2 HSP90AA1 PGAM1 HSP90B1 FH PTPRZ1 AHCY CNTFR NPEPPS HSPA5 C3 CP GLO1 PDXK CKB AOAH LRP1 YWHAQ UCHL3 ALCAM PAFAH1B2 HMGA2 CACNA2D3 BTD HSPD1 PGD YWHAE HSPA4 NEGR1 FTH1 CLEC3B PDIA3 UBB LCP1 OPCML NCAM2 PVALB DPP6 TNR CAMK2G YWHAZ NLGN1 TUBB1 HNRNPA2B1 LRRN1 F2 FBXO2 PROS1 LCAT F7 BASP1 NME2 P4HB CPN1 EPHA4 SERPINA10 LRRC15 ALDH2 ALDH9A1 GLUD1 NTM ARHGDIA BCHE HSPA4L NRN1 MINPP1 QSOX1 EEF1A1 CA10 CDH7 MDH2 TUBB4B GLUL CHL1 PSMA5 LSAMP PLOD1 FABP4 APOB CDH2 ITIH3 GPLD1 TKT PCSK2 APP MDH1 UCHL1 NPTXR SKP1 CADM2 HEPH ALB NFASC JUP SPARC EFNB2 EFEMP1 CTSA SERPIND1 GOT1 FGB ACAT1 PRDX6 LDHA APLP2 RTN4RL1 CNDP2 DSTN FABP5 PSMA4 CALM2 NELL2 ITIH2 PPIA GSN TNFRSF21 C5 CALR NUTF2 SLC1A2 ME1 GAPDH COL5A1 DDAH1 RMND1 ENPP6 CDH6 FSTL5 NCAM1 VTN TF SEZ6L ALDH7A1 EEF2 SOD2 CCT2 SST RDX NRCAM PTPRS MTAP PSMB1 YWHAH AMBP PEBP1 RAB1A NRXN1 ACO2 CNTN1 PSAP SET PSMD1 GPI CA2 CACNA2D1 HEXB EXTL2 CFL2 DSP TFRC DAG1 HSPB1 VAMP2 LUM NPEPL1 MMP2 SCRN1 SERPINC1 PTPRG PGM1 KAZALD1 SLITRK5 FN1 MYOC TPI1 CDH11 RELN ADGRL3 SPON1 IDH1 CLSTN1 YWHAB A2M PLXDC2 BHMT A2ML1 LDHB GDI2 HSPA1A ENO1 NID1 SERPINF2 DLST PLXNB2 PKM GPX3 CNTN2 CPPED1 FAM20C PRDX1 HSPA8 CACNA2D2 POMGNT1 SCG3 PRNP PLG PARK7 PCDH1 OGN DPYSL2 ABAT NPTX2 TTN CHGA CTBS CDH4 MAN1A1 MB CACHD1 RAN TTR CPS1 NECTIN1 PYGB EFNA2 ENO2 DKK3 ATIC CPE SOD3 NEO1 SERPINI1 GOT2 SERPINF1 OMG VIM NRXN3 C9 APOH ATP5F1B WDR1 IGFALS
Column: 41598_2021_84274_MOESM2_ESM.xlsx-NH_x_TG-Unnamed_27

Genes (29): SOD2 PSAP TFRC VPS13D H2AZ1 CTSE LMAN2L CLU HOXD4 ACTC1 ZMPSTE24 MYH6 PCDH9 PLXNB1 GDI1 ATP1A1 GOLGB1 SPRING1 HECTD4 EHBP1 IGLL1 UBB CRP LRRC4B HSPA2 LSAMP OBSCN HES5 VEGFD
Column: 41598_2021_84274_MOESM2_ESM.xlsx-Missing_proteins-Unnamed_0

Genes (102): DNAJC5B ALDOC MYL6 GGACT DBI ARPC5 TTN MTURN HK1 ATP6V1G1 RPL3 TUBB3 STIP1 YBX1 GOLGB1 CENPF CCT2 KCTD12 AKR1A1 DDB1 ISOC1 PRPS1 FABP4 CKM NPTX1 UGP2 SORD NPTN ELOC DDX39B ALDOB ACTC1 GNAO1 SELENBP1 PSAP ATP1A3 OTUB1 SLC25A5 NTRK2 SYT1 PACSIN2 ETFA MAT2A PPP1CA HNRNPA1 ANP32E CS GPM6A NME2 HNRNPAB EIF3M NLGN4X CAMK2G PLP1 ATP5F1B MYL11 CAMK2B CADM3 GGPS1 CELSR1 PRDX4 AARS1 NEDD8 SLC8A1 MYH7B LIG4 CALR ATP1A2 TBCD RAB1A COPS3 ATP6AP2 ADD1 RPL11 SNAP25 MARCKS P4HB FBP1 RPS13 ADH1A DCTN1 FABP3 TKTL1 PTMA ATP6V1B2 MMP2 RHOV EIF5A2 ACTG1 MYL1 CCT6A FAT4 RPS8 STXBP1 VDAC2 LARS1 HDGFL3 PURA EEF1A1 VPS29 ITPRID2 AKR1D1
Column: 41598_2021_84274_MOESM2_ESM.xlsx-Missing_proteins-Unnamed_1

Genes (43): PRDX3 F5 MDGA2 ATIC SCAPER PFN1 CADM3 TKTL1 CDH11 COL5A1 DLST MSTN PCDHGC3 MIF PSMD1 NTRK2 TUBB AOAH HSPB1 TNFRSF21 F7 TFR2 RMND1 CKM HMGA2 FABP4 PSAP MYH7B CPB2 EFNA2 ALDOB MYL1 CAMK2B TTN CALR TNR SORT1 CS PARK7 TUBB6 RPS27A GLUL ALDOC
Column: 41598_2021_84274_MOESM2_ESM.xlsx-Missing_proteins-Unnamed_2

Paper: PMC7935914 (part 2 of 2)
